Source: Rummagene, which extracts columns of genes from supplementary tables. Genes are given as human symbols even where the study used another organism, and not in the table's order.

Genes (6): SLC7A11, SLC1A5, SLC6A13, SLC7A5, SLC43A2, SLC7A8
Column: cbm-22-07-726.nxml-Table_1-Transporter

Paper: PMC12302275
